Paper: PMC10312719 (part 4 of 5)
Gene lists read by software from the paper's tables and supplementary files (Rummagene). Names were converted to human gene symbols, whatever the organism studied; row order is not kept.

Column: media-1.xlsx-Pericyte_SMC-gene
Caption: (Figure 3F). CSIDE then provides differential expression results split for each individual cell type (**SI File 1**)
Genes (1318): RARA IGFBP2 MRPL4 EIF5A CCT7 ARF5 ARIH1 WNK1 CCT4 AUP1 ATRAID GLRX RPL13 UBR5 CYC1 PPP1R2 ZNF706 EIF3H ZBTB7A SEC61G VAMP3 SIGMAR1 MRPL13 MBNL1 WDR1 CSNK1A1 MORF4L2 COX6B1 GLYR1 SCAND1 FAU WIPI2 EIF4B TMBIM6 LPL FBXO11 DMAC1 POLDIP2 MTFR1L EDF1 COPG1 POLD2 UPF1 TBCA RBM8A ACTR2 BANF1 CCNDBP1 CTDSP2 NDUFAF8 RPS11 RPL18 FTO ERH CNN3 WASL TCEAL9 NDUFA3 EMC4 LSM3 ERCC1 VMP1 IER2 SAFB HES4 RPSA TNS1 CTSA NSA2 GBE1 EIF4G1 SMTN EIF4A2 UFD1 MAT2A RPN2 CEBPD NLGN2 RING1 PHLDA1 RTF2 EEF2 RCAN2 RPS27 CHD4 KXD1 SLU7 MYDGF YY1AP1 PKIG NDUFAF4 TOMM22 SLC25A25 PPDPF CTTN ENY2 NUCKS1 PSMA3 EIF2S3 PLXNB2 SRSF2 SMIM12 SELENOH CYB5R3 RBBP7 MLF2 ARPC4 COPS4 RTRAF SNRPE NR4A1 EIF1AX CBX6 MAGOH ZSCAN18 ATG12 PSMC1 ABTB1 RPL27A EPS8 SOD3 HEBP2 KANK2 DNAJB6 NHP2 EMC7 PAPOLA VPS29 TMEM219 GTF2F1 APEX1 CCDC124 ZC3H15 MYL9 JMJD8 MRPL51 KIF5B NDUFS5 TIAL1 SNX17 TRAPPC12 IST1 CAV2 STX8 FBL NDUFB6 RPL10A UBXN6 DNAJB9 SSR3 ARLN ATP1B3 LSM10 HSPE1 SDHB ARPC1A LRRC75A AAMP MRPS11 EI24 LRPAP1 RPS9 COPA TINAGL1 TSR3 ESD RAF1 RPL30 HDAC2 ARL2BP GHITM PTMS NAB1 MAPK1IP1L C19orf53 MT1M LMOD1 TAGLN CYCS CMC2 DGUOK C1QTNF1 SRRM2 TMEM167B CHMP3 TXNL4A UGP2 ATP6AP2 SEC31A PPIA SQSTM1 RPL3 WSB2 XBP1 CNBP AXL H2AJ FN1 CYSTM1 GUCY1B1 MRPS18C RSRP1 IPO9 IMPDH2 ATP5PD NDUFB11 HNRNPK ANXA11 PFDN5 LAMTOR1 PABPN1 PUM1 MFGE8 TOMM20 SLC39A14 IDH3B MIDN SF3B6 ARHGEF12 RPL8 MRPL33 GSTM3 RAB21 UQCRC2 GGNBP2 HAX1 DNAJC19 WDR33 SURF1 KCTD10 MAP2K3 USP9X NUPR1 FAM120A NACA LUC7L2 NR1H2 SRP19 MOB2 WDR13 KIAA1191 RPL23 VEZF1 MAPK1 ANAPC16 EIF3I DTX3 ZNF580 HNRNPR TMEM50A NOP53 SEPHS2 CNIH1 PPME1 FOXC1 SLC12A2 THRAP3 G3BP2 SFPQ TXNDC15 SNRPD3 HNRNPH2 STUB1 RPS3A RNF114 FBH1 MTPN ARID1A CSF1 N4BP2L2 CETN2 RPL29 TCEAL3 PSMA1 DHX9 LSM1 SERINC3 RNF5 TSG101 SERBP1 AK6 CCND1 PDHB GANAB MRPL22 ERI3 BCLAF1 COL6A2 RBBP6 MRPL28 GOLPH3 MMADHC RPL13A DRG1 RPL9 CAPZB TADA3 MDH2 ST13 NME3 SUPT5H ZBTB38 TFG LAMTOR5 ITGB1 FSTL1 TAOK1 HMGB1 UBE2D2 ELOC RSL24D1 FAM91A1 TOP1 ARIH2 MYH9 UBE2A UBE2B MAPK3 CTDNEP1 KRT10 SPART ZMYND11 CUL3 NOTCH3 LEPROT C11orf96 CHCHD2 SRSF10 ARFIP2 ARHGEF17 ARMCX3 DYNLL1 RANBP2 GSTO1 PLS3 ACTN4 AFF4 ARF1 HMGN2 AIP NCOR2 IGFBP5 COPS6 PDCD6 PPP1R14B GSK3A MGLL ERVK3-1 SORBS3 RPL23A DBNDD2 CAPN1 SF1 BAD STK11 GOLGB1 PRELID1 BLOC1S1 COL18A1 SDC4 LDHB NUFIP2 EIF4H COX7A1 DNM2 CDIPT COPS9 MYL12B MARCHF6 JUNB WDR6 SELENOM BRK1 CALCOCO2 ILK TNKS2 COPB2 MT2A TRIM8 ELAVL1 SERPINH1 SERF2 RAB11B PCBP2 PSMC3 SLC25A3 NDUFA11 HNRNPDL DDX5 HSP90B1 SLC25A39 FKBP4 PSME1 CRIM1 SCP2 VPS28 TNIP1 CLDND1 SDHD IRF2BP2 DYRK1A NONO RPL38 PHC2 ZNHIT1 FAM89B HMOX2 RXRB C9orf78 MSL1 PGRMC2 EIF5 TNFAIP2 MYG1 TRAP1 TMEM47 SRSF9 SKP1 CLPP ATP5F1B C14orf119 PALLD CNOT1 EIF3G NPTN UFM1 SNX1 NCOA4 KDELR2 ANAPC11 MRPL52 ECH1 PPP6C TESK1 PHF1 STK25 COXFA4L2 NDUFB4 EFEMP2 SRP14 SBNO2 UBE2V2 UBAP2L PCBP1 CSRP1 UBE2J2 EIF3D CDV3 NDUFB9 PRDX1 HSPA5 PEX19 DDX42 PJA2 DPM3 CCDC85B CHD2 RPS8 STOML2 DDX24 ATF4 FBXO32 IAH1 SIVA1 PKN1 DSTN PRAF2 JAG1 BCL7C FBXO3 ATAD1 COX5B TCEA1 CALU FUBP1 SMIM14 CD2BP2 FKBP5 PSMD7 CHLSN PRMT2 PPM1G SAE1 VPS4A SELENOT GNB2 BCL7B EIF4A3 PSMF1 ETFB HSPA13 TSC22D1 UBQLN1 ANKRD40 SUGT1 SLC1A4 NUDT16 RAP1A TSR2 EHD2 MCTS1 HNRNPA2B1 YIF1A RPL7 NDUFA6 PSMG2 YTHDC1 PAIP1 ATP2A2 TMEM14C OAZ2 EIF3A SUB1 TMEM248 TRIB2 TMEM205 RNH1 ZFP36L1 CPSF6 SBDS TCEAL4 ITGB5 JAM3 RER1 RPL37 SRSF4 SELENOF NAPA RPL32 RALY RTL8A CEBPB AKT1 CHMP2A EBF1 MRPL36 WTAP YAP1 MYL12A HTATSF1 MRPL20 DLGAP4 RPL7A CRTAP USF2 SERPINE1 WDR83OS NDUFB7 CCT8 HSPD1 SUPT6H A2M PPP1CB EMD TARDBP NDUFB10 PRKACA LSM5 PTP4A2 BLVRA RPL4 CHMP5 RAD23B ILF2 ANXA5 CBX7 CCDC12 C1QBP ARL2 FAAP20 MYH11 TMED9 GLRX5 ZFHX3 TOMM40 AIG1 NCBP2 RNF181 RB1CC1 CAP1 HNRNPM UBE2L3 SMIM7 SRSF1 SRSF5 MKNK2 SPCS2 GAK MRPL24 ANKRD17 NID1 ATP5PO RTCB EIF6 MYL6 UBE2K DUSP1 RPL12 ENSA BPNT2 LSM2 CSNK2A1 POR TNFRSF12A SAP30BP TOLLIP PSMD14 RHOC COPB1 SYPL1 CCDC92 NCOR1 FASTK TUFM TIMM10 KPNA1 QRICH1 TM2D1 RPL14 SSB ROMO1 COA5 CD151 KPNB1 MCAM MKLN1 PSMD8 ACTB TXNIP CCND2 OTUD5 PRRC2C POLR2J VAPA EFCAB14 EFHD1 NRBP1 BORCS7 SS18 CALD1 DHX30 FAM177A1 CUX1 STIP1 TIMP3 UTRN IDH3G COL4A1 PTBP1 EIF2B5 UBE2N MED29 PSMD2 MTCH1 RPL36AL RAB5C RRAS TMSB4X CCDC47 GNG10 MVP TMEM230 YTHDF2 MTDH CISD3 CHD3 ARF3 GNG11 KRTCAP2 SON PSMD4 BTG1 HNRNPA0 RHOQ RAD23A CDC123 RACK1 RANBP1 MAX VMA22 MCL1 COL6A1 RAC1 NDN SDHAF2 WDR45 PRDX3 FNDC3A DAZAP1 SRM ATP5PB MRPL55 UBE2V1 PNN TPPP3 TKT SENP6 SYNCRIP TPM2 TIMM8B FLII PSMA2 IRF2BPL BCL3 EXOSC6 PRRC2A TXN CRISPLD2 SSRP1 IPO7 KDM3B GLG1 TMED7 BTF3 SLC38A2 ZMAT2 CFL1 PSMC5 RBPMS IFI16 ZNF207 SMARCE1 SNRPA1 CIAO1 MBD2 FLOT1 HSP90AB1 CHURC1 RNF126 ALDOA NME4 MRPL2 DRAP1 MRPS21 PHB2 SND1 EIF2S2 TM9SF2 NUCLEOLIN RRAGA MORF4L1 SORBS2 ESYT2 MAOA IK NUTF2 RPS4X SHC1 MANBAL SAR1A SF3B2 PDK2 SNRPG SORT1 UBL5 SUPT4H1 HNRNPA3 TOR1AIP2 ADCY3 NUMA1 NAP1L1 GEM GGT5 PHPT1 STOM PEPD PIP4P2 MRPL40 PSMC2 RNASEH2C POLR2E TNS2 PCNP ZBTB4 SMARCD3 ARF4 UBA2 MPRIP SDHC ATP5F1D NDUFA13 SUMO1 RAB1A RWDD1 PPP1R11 LDHA AP2M1 NOL3 NFE2L2 POLR2K SOD2 TIMM17A NDUFAF3 PPIB PDCD5 CGGBP1 ARCN1 ATP6V0E1 NAXE PDLIM5 WRNIP1 CHCHD5 PQBP1 PPP4C HNRNPF TPM1 BGN PSMB4 CD63 HNRNPC LRRC47 NDUFS6 MZT2B DENND5A HSP90AA1 CCZ1 ABCF2 ARHGEF7 PLEC ZFP36 C22orf39 CAPNS1 ABI2 MYLK AKT3 PNRC2 RPS20 MAP7D1 DAD1 RBM25 DYNC1I2 PTS UBAP1 FBXW5 BUD23 PSMD11 NR2F2 RHOB ANXA7 ANP32B RPS24 SGCB FLNA ZRANB1 LUC7L CCT6A PMM1 CNN2 SNRPB CSNK1E C11orf58 FUS HIGD1A SEC23A POMP PPP2CA TSPYL1 PNRC1 PPP2CB EBNA1BP2 SF3A1 SF3B3 RPL26 H1-0 NELFE NPM1 ACADVL SEC11A VKORC1 TMEM126B MAGEH1 SNRPD2 PARVA LAMTOR4 POLR2L HADHB ARL6IP4 NUDC NFIA PIN4 NAA20 PSME3IP1 LSM7 HNRNPU CRK ZYX SNRNP70 CDC42 COQ10B VCL CAVIN1 PI4KB FIS1 COPS8 SF3B1 SRI ADH5 ATN1 PDGFRB ATP6V1G1 RPL15 CTBP1 CCT2 RPAIN PTOV1 MRPS24 EEF1D DDX6 SSR2 LAMTOR3 USP47 CSDE1 DVL1 KLHDC3 YBX3 MRPL18 IMP3 HP1BP3 MT1A RBMX TIMP1 UBE2H RPS7 PRP4K IFITM2 FYTTD1 SYF2 TRAPPC4 SEC16A INPP5A PABPC4 COL4A2 PSMC6 UQCC5 RPS25 C2CD2 CPE AKIRIN1 SUMO3 PTMA TM9SF3 STRAP PPP1R12B PSMD3 PYCR2 MRPS26 PTP4A3 COPS2 RPLP0 TFE3 CHST2 GADD45GIP1 CHTOP SNRK CDKN1A SRPRA POLR2A SLC39A7 INAFM1 P4HB HDLBP TCEAL7 ARHGDIA ALKBH5 FBRSL1 SAFB2 PHB1 RAB5B PSMB2 IFITM3 ADAMTS1 NUCB1 KTN1 MAPKAPK2 RGS5 NDUFB8 CCDC107 PSMC4 EPHX1 LTAP1 RPS18 SEM1 POLR2C UBE2D3 LGALS3 BACC1 SUMO2 RHOA PFDN1 DDX39B TLN1 TRIR XRCC6 RBX1 EIF4G2 RPS27L DDX3X USP7 RPL5 IRX2 EIF1 TCP1 CLTA KAT8 TALDO1 ATG4B PTEN LGALS1 SLC25A4 TNFRSF1A ARL1 SRSF3 TRAPPC3 SSBP3 TIMM13 MRFAP1 IRF3 CASC3 CIB1 ADRM1 GTF2A2 FXR1 XRCC5 POLR2B SEC13 OST4 RAP1B HSPB1 PARM1 PPP1R12C KLF2 IFITM1 EIF1B CD99 SOCS3 YME1L1 HNRNPA1 SEC61A1 AZI2 MIF ZNF664 PTGES3 FLYWCH2 CARD19 SELENOS SLIRP UBE2Q1 H3-3B PPIE HDDC2 BABAM1 ZNF32 UBC FDX1 RBM39 SMIM19 NUDT21 RGS3 TCEAL8 BAG6 RSL1D1 RAB31 GSPT1 AP3S1 ARPP19 IGFBP7 RPS5 COX6C BTF3L4 RNF167 TNS3 ARF6 UNC50 OS9 SUCLG1 SET BRD4 PBXIP1 EMC3 MOCS2 NBL1 RPL31 STX5 MAGED2 RPL22 LRP10 TSPYL2 PSMA5 EID1 PA2G4 MMP24OS DNAJA2 NAMPT LRRC41 KDELR1 CCNL1 ECE1 RNF10 CCNI MT1X PLEKHA3 EIF3K TAF7 SF3B5 RNPS1 PSMD6 COX7B CFH CCT5 CPNE1 RPS19BP1 SH3GL1 ISCU TIMM23 PIGT FKBP8 NCKAP1 TMEM259 TMED2 AHSA1 RPL27 ZNF358 SPAG9 PSMB5 CTDSP1 PRDX4 BCL2L2 RAB34 NME2 PYURF SURF4 RAB1B DPY30 GDI2 MED4 NFU1 WBP11 CD164 EIF3M RCAN1 PDLIM7 PSMA7 RIC8A PABPC1 ZFR CAST SEC61B ISCA1 FUNDC2 PSMB3 CKAP4 PACSIN2 RBPJ KEAP1 WAC CHMP1A GNL1 HNRNPUL2 DYNLT1 ZFAND3 SNU13 RPL35 HDGF SSBP4 DEGS1 PDAP1 ETF1 RPL11 PDIA3 NBDY TRIM28 PSMD13 SRRM1 DUT TRA2B STAT3 SH3BGRL CAMK2N1 MEF2D RPS14 TMEM165 C12orf57 AGPAT1 INTS11 NEDD8 BECN1 YWHAZ UBXN1 TIMMDC1 YY1 DNAJC8 HNRNPD HNRNPUL1 TBX2 GRHPR STAG2 SARNP YWHAE DAZAP2 IDH3A FAM50A TMEM184B BCAS2 EIF2A KHDRBS1 NOLC1 CUL1 SRSF11 EGR1 UBA1 PSMD12 UBE2M SMIM26 RPL24 LAMB2 EMC2 SYNM LARS1 TSPAN31 UBE2I LASP1 DDT DYNC1LI2 PRR13 TMBIM4 FEM1B UQCR11 NDUFS7 NRDC RBM42 MRPL27 JUN GNA11 AHCYL1 MRPL32 HNRNPAB CALCOCO1 RPL6 RSRC2 MAF1 NUDT4 RNF7 SSBP1 PNMA1 RPS26 PTPN11 API5 CD81 LARP6 TSC22D3 ANKRD11 CSNK1D GABARAPL1 ACTN1 HIKESHI VASN COMMD4 NOL7 ELOB PRKAR1A SNRPC ADIRF NFIC PRKRA CSNK2B EIF3F ATP13A3 CAPN2 HM13 HSPA9 ARHGAP1 SLC25A5 RBM4 SZRD1 TRIP6 NDUFS4 CNPY2 AKAP8L S1PR3 TPM4 FHL1 FBXL3 CHMP4B PSMB7 KLF9 CAMLG SMARCA5 MBD3 WDR82 ANKRD10 SDF4 RAN ZFAND5 SNX3 ACTA2 HNRNPH3 VCP AEBP1 FOXO3 PEF1 LMAN2 CSNK1G2 MRPL23 SCYL1 IMP4 NBR1 PSMB6 TMEM120A OAT AK3 GYG1 GOLGA2 CCL2 DCTN6 STAU1 LMAN1 RPS16 ADNP

Column: media-1.xlsx-RGC-gene
Caption: (Figure 3F). CSIDE then provides differential expression results split for each individual cell type (**SI File 1**)
Genes (1853): PPP6R2 FAM89B INPP5F SYBU LSM1 DDT VKORC1 C12orf76 NDUFV3 RANBP2 KCNA2 PDXK EBF1 PSME3IP1 EIF3M CLTB CLCN3 PRKACA ARMCX3 ACSL4 CIAO1 TCEA2 TRIM2 GYG1 UQCR11 BABAM1 OGDH NDUFA3 ACYP1 CLASP1 RNF5 CIC EIF4A2 CTSF COPS7A ETNK1 NFASC HK1 BSCL2 FH ZNF32 BCL7B NPTN OGDHL FLYWCH2 DCAF8 TKT TNPO2 ARHGAP35 CMPK1 EBP PGRMC1 GLYR1 KTN1 MMADHC NDUFB11 HSPA4L CFDP1 EPN1 PSMA3 ADNP MAGEH1 FLII PLEKHB2 CARD19 TOM1L2 MDH2 FGF12 MRPS7 IRX2 NUDCD3 DBNDD1 FBXL5 TIMM23 USP47 PNMA2 DUSP26 BEX3 MSL1 DCTN1 ECSIT NARS1 DGUOK SKA2 PFKP ESYT1 BEX2 NICOL1 CCDC124 UBE2D2 AHSA1 IAH1 MORN2 HDAC6 CISD2 MACF1 UBR5 NRDC SNRPN WIPI2 FAM50A SMARCA4 DYNC1I1 FDPS SMARCD3 ATP6V0D1 CERK PTGES2 UBE2V2 GPS1 ANKRD9 SDR39U1 PAM16 APBA2 GBA2 MRPL34 SYT4 ARPP19 PSMB1 TRIM44 RAC1 TESK1 SDHA RAD23A CNOT7 NUTF2 ATRX LARP1 PFDN4 AAMP PDZD11 AHNAK2 PJA2 MARK3 DNER ARL8A COPS9 CNRIP1 CISD3 POGK NDUFA1 DDHD2 NEBL RNASEK EML2 ERVK3-1 DHCR24 LAMTOR1 LYPLA2 SSU72 NAXE ASPNAT IGSF8 ARLN UBE2H NDRG3 SCAP BAG6 BECN1 CSNK2A1 DYNLL2 FKBP9 GTF2F1 SYNGR3 ARID1A IDS TOMM40 ATP6AP1 VDAC3 TTC3 MRPL36 STX8 TMEM126B LINGO1 PSD3 SYT1 NEFL PRRC2B CLEC2L USP22 PSMC1 BANF1 HNRNPD COX6C MRPL17 CPLX2 ISCU CAB39 RXRG FADS1 SUPT6H SLC6A15 FBRSL1 CPLX1 HDAC5 BRD3OS BEX1 NQO2 SEM1 EIF2S3 UBL5 CDK16 FAIM2 WNK2 MRPL4 FRY MAPRE2 IFI27L1 UBAP2L AP2A2 SMIM26 HSBP1 PPT1 ACTR1B EDF1 BASP1 TRAPPC3 DNAJC7 B4GAT1 SYP SORT1 CENPX ACTR10 SMIM19 NDEL1 SURF2 TMEM47 RABEP1 MRPS34 GPC1 STX16 THOC7 PSMD13 COX17 TIMMDC1 CDK5R2 FABP3 UQCRFS1 DNAJC5 HIF1A OCIAD1 C1QBP GAMT COPA KIAA0232 ENOPH1 CTIF USP11 EIF4G3 SF3B5 ATG12 GLS NOL7 CHMP5 CD320 LDOC1 HSPA9 PFN2 ATP5F1A DNM1L FBXL16 TRAP1 OGT SMYD2 LMBRD1 PRRC2A GGNBP2 GPRASP1 IK UBE2E2 PRKCSH FASTK TPPP3 ZNF580 SUGT1 MEA1 CDC42BPA DYNC1H1 SAT2 LSM3 GDI1 RANGAP1 CCNL2 CAMK2N1 PABPN1 MRPS11 CAMKK1 FUBP1 ACADM GIPC1 B3GAT1 MOAP1 MRFAP1L1 PRPF19 NDUFS8 ECHS1 SNAP25 UBAC1 CUX1 MDH1 STK11 FADS2 SMPD1 SF3B2 NDUFB4 OLA1 GRSF1 PRKAR1A TRIM36 SSB POLDIP2 ICMT SPOCK2 OGA FBXO2 MAP1A ABHD8 MCRIP1 MTDH PNKD VDAC2 APOL2 UBA3 TMEM147 OPA1 FASN RGS11 EPRS1 TIMM10 ATP1A3 MAP3K12 CCT3 CAND1 AIG1 BEX4 RSL24D1 RNF157 RUSC1 YPEL3 TANC1 SCAMP3 DEGS1 PGAP4 HABP4 COQ4 DYNLT2B TMX2 ATP5PB CKAP4 B4GALT5 RBPMS PSMD2 SNRK DCXR PNN ETFB ATP6V1G2 GDI2 TM9SF3 SMARCA5 PCYT2 BCL2L2 ARL1 ACTR2 PSMA5 USP9X PIP4P1 EIF3K NAA20 TTC19 VSNL1 AKAP6 MAPK8IP1 CHURC1 B3GAT3 CKAP5 CAMK2G VPS25 LTAP1 GHITM TERF2IP GAS6 CHCHD5 HEBP2 VCP FEZ2 SLX9 NEFM COMMD4 N4BP2L2 USP33 AP1S2 ACAT1 SKP1 RBX1 CAPZB ATP5PO KMT2A NR1D2 ACLY GOT1 PRDX2 CNTNAP1 CFL2 RAN HNRNPDL PRELID1 HMOX2 RAB3A RELL2 IRF3 DYNC1I2 NDUFA9 ADAM23 GOLGB1 NAA38 APOO SF3B1 RAB14 SIGMAR1 COX6A1 FAM219B TSPYL1 COX4I1 VPS51 SRP68 AIP ST13 RBM10 SUMO1 RETREG3 COX5B SCN1B MRPL24 COPS2 EIF4E NAA10 FOXN3 UBE2M FXR2 UBE2Z PSMC2 ATP5PF USP5 PODXL2 PITRM1 LCMT1 ARFIP2 SRI DUSP3 LPIN1 LANCL1 ARL8B CSDC2 ATP6V0B NAP1L5 VMA22 PHB2 VPS28 WFS1 MRPL21 PSMD7 CANX RNF13 ZNF428 GSK3A HSD17B12 SEC61G ABTB1 RER1 BCAP31 GTF2I SORL1 SLC25A6 FAM234A PINK1 NUDT14 MAP4 ARL2 NCAM1 API5 ZYG11B MAP3K13 CDS2 TAF9 AMPH ESRRA NDUFS5 ENO2 PFDN6 TAGLN3 OXR1 UFC1 PHPT1 PRPF31 RAD23B CLTC HRAS ABHD10 CPSF6 LGALS8 TMEM259 WNK1 DNAJC19 SNRPE NUCLEOLIN NAPB CHD4 IARS1 FIS1 ATPAF1 SV2A NDUFA13 BTBD6 PRKDC RANBP1 IDH3G PEX19 VMA21 CMC2 STX7 UBE2E1 GNB5 GPAA1 FKBP4 VAMP1 CHMP4B RNF7 C14orf119 CYFIP2 GPR12 PMVK TTC7B KIF5A ARF5 FEM1B TMEM14C MOB2 BTBD2 UBE2J2 LDHB YWHAZ ATXN10 LSM4 ARFRP1 TOMM5 PPIE SNRPD2 SIGIRR PDCD5 INA CCNI NBDY SMARCB1 NPEPPS RAB5B SLC17A6 PLEKHJ1 MTCH1 ABHD2 DPYSL2 UBQLN2 MOCS2 RNH1 YIF1B USP7 UCHL1 COMMD7 CNOT1 RAB6A KPNA1 PACSIN1 SNRPC PRKACB SNRPA1 ZNF664 RTN3 AGPAT1 KCTD10 HCFC1R1 SAFB MKKS CLTA TMEM167B TMEM9 CNPY2 MBD3 EEF2 CDC42 PSMB6 STK39 GSTA4 AKR1A1 RWDD1 NCOR2 CAMLG SSNA1 NSF FBXO21 USF2 CNPPD1 NDUFB8 LRRC47 TMEM160 BAZ2A RTF2 ALDOA ATP2A2 SPSB3 WDR82 CBX7 TCEAL8 POGZ SLC38A10 PPM1K TMEM130 NFE2L1 TXNDC15 KCTD17 KIF1B SCAND1 HADHA RALY OGFR NT5C CAPNS1 HSPA13 BPNT2 REPS2 NGRN DRAP1 ATXN7L3 PSMB5 COXFA4 PPP2R2C DEXI COPS6 KLC1 REEP2 RBCK1 CRMP1 XPO1 ATP1A1 HSPA12A NUBP2 SERINC3 GAK ELAVL1 THRA RTRAF TRAPPC6A NDUFAF3 MFSD6 DYNLRB1 SULT4A1 NSG1 MRPS18C CHD3 MTPN SCG5 NDUFS6 PPM1G TTC1 SMIM12 HCN1 ATP5MC1 BRD4 ATP5MJ PPP2R1A COMMD3 GABRG2 TRAPPC4 ACYP2 OTUD5 HIGD2A FLOT1 SPTBN4 GPR108 EMC3 HM13 FBXW5 SENP6 CHMP3 MAPT NUMA1 YARS1 PALM MAGEF1 TMEM183A DCTN2 WBP11 QRICH1 COX7C EIF4G1 PGP EIF3G MED29 TUFM SV2C SNCG SNU13 SDHC PPP2CB MAGED2 REEP1 MMP24OS DLD SURF1 VPS29 SLC9A6 MAPK1 GTF2A2 AGAP3 EIF4G2 FBXO3 USO1 EPDR1 DIRAS2 SNRPD1 PLEC STUB1 POLR2K COPG1 KIF5B COA1 PPP2R5B ECH1 RHOQ DNM1 MT-ATP8 SEC16A VEGFB JAK1 ANK1 NRN1 FEZ1 PIP5K1C IDH3B POP7 SCD5 RPA1 LRPPRC TUBA4A LIN7A ATP5F1C YWHAH AP1M1 HSPA4 PTPN11 UGP2 MRPL51 DDX42 ACHE CCT7 GABBR1 CYB5R3 FAM91A1 STXBP5 ZFHX3 NAP1L2 BNIP3 CNIH1 RTL8A ATP6V0A1 PSMD1 P4HTM FLYWCH1 USP14 MARK1 TPRG1L UBE2K KIF21A MAP1LC3B CHMP1A GBF1 RTN4 STARD10 DNAJC6 PDHA1 NDUFB9 PLCH2 MRPS15 ITPK1 YTHDF2 DNAJC4 PRPF8 SERINC1 CAMK2D BTF3L4 MT3 RPN2 ARCN1 ISCA1 SREBF2 PEF1 PRDX3 DNAJC15 TM9SF2 SEPHS2 MT-ND5 NR1H2 EPB41L3 UQCRC2 TMEM63B GTF3A CHMP2A DHX30 MAPK9 HAX1 TCEAL3 SPIN1 ADRM1 GLRX3 MIF NAT14 HIKESHI XRCC6 C9orf78 UROD GTF2H5 LDHA NDUFC2 BLTP1 SH2B1 CAMK2N2 MRPL22 BLCAP LAMTOR3 INTS11 NAP1L1 NCDN SRP72 CPEB4 CHST2 CIPC MRPS26 DYNC1LI1 SYN2 ABCA3 SLC25A39 MYG1 KIF3C FARSA SCD MCF2L RAB1B ELOC COPS4 SAE1 ANAPC13 VPS26B PKD1 AKT3 FBXO11 VDAC1 SFXN3 SEZ6 PPP1R7 TMEM208 CCDC85B NDUFA11 MARCHF2 TPD52L2 ARPC5L RAB4A SDHAF2 RXRB PDE4DIP SOD1 FBXL15 INPP4A ATP6AP2 TUB MRPL23 CHGB CBX6 ANKRD11 CSNK1D GOLGA2 RPP25 TCEAL7 PDAP1 GADD45GIP1 PTOV1 RIC8A ADGRL1 TMEM120A ATP6V0E2 PGAM1 NDRG4 ARF1 UBAP1 SLC30A9 ATOX1 KCTD2 ABLIM1 HECTD1 PPP1R12C PRUNE2 ERI3 GSK3B UBE2L3 ALDOC MRPS24 CA11 METTL26 MTFR1L BUD31 MTX2 SPART MYL6B WASL DVL1 SLC25A36 FYTTD1 RUVBL2 EPB41L1 PTRHD1 PLEKHM2 CYC1 HCN2 FNTA EBNA1BP2 SSRP1 FKBP3 SH3BGRL2 INAFM1 DDX1 PLD3 SEC31A PAFAH1B1 NRCAM ATG4B STOML2 RIMKLA PTPRA TUBB KIAA0319L LRPAP1 CCM2 TUBA1A ZRANB1 SGTA FTO NAP1L3 SRRM3 RAB11B ANXA6 DIRAS1 PCP4L1 SELENOT FDX1 TSC2 ATP6V1E1 FAAP20 CUEDC2 DMTN NOL3 GABARAPL1 UROS AP3D1 CDC50A FBH1 TOMM70 AHCYL1 HNRNPUL2 YIPF3 JKAMP RUFY3 SNX17 MGLL RETREG2 NDUFA8 MFN2 SPAG7 SLC1A4 APBA1 ATP6V1H CEND1 NDN HAGHL MCRIP2 ARHGAP5 TRMT112 TIMM17A ATP2C1 MEAF6 MRPS18B SH3GLB2 CCT6A NFU1 PCYOX1 DCAF11 PEPD PIP4P2 SNX5 TMEM59L CCT2 AARS1 SEZ6L2 MCTS1 TRAPPC2L PPP2R2D CTNND2 RAP1GAP NONO BAP1 BCAP29 PCSK1N PPP6R3 RAB31 CTBP1 TUBB4A CALB2 ARF3 AASDHPPT TRIM37 SCOC COA5 NDUFB3 MRPL2 NDUFA6 CALM2 SESN3 GPI PRDX5 THY1 MRPL33 MRPL43 CGGBP1 KCNAB2 COPS8 SREBF1 CD99L2 MRFAP1 PYGB SRSF9 PTPA CDIPT PAIP1 NCKAP1 PRPF6 WBP2 SMIM29 DHPS SMARCA2 C22orf39 ADAR SLC41A3 NDFIP1 PTS ABAT REX1BD SDHB RABL6 AKTIP CDC16 VBP1 HDHD2 UBXN1 PQBP1 PGK1 KIAA1191 PSMC4 IPO7 WASHC1 STXBP1 SNAP91 SLU7 FKBP8 OSBPL1A AP3S1 PITHD1 PSMC5 YWHAB L1CAM ANKH PSMB2 ZFYVE27 SAMD14 GNAS ARPC1A MBNL2 TFRC EML1 DNAJC8 PCMT1 TAX1BP1 SGTB MARCHF6 ITGB1BP1 RNF187 G3BP2 NHP2 ADD2 ITFG1 SUPT16H PRAF2 NCOR1 SSR3 ENSA TCEAL2 GNG3 ZMYND11 PSMD12 ARIH2 MLF2 PPP2CA PPP5C TUBA1B PPP3CB APBB1 CSNK1G2 AKIRIN2 UBR3 CACYBP APLP1 MRPL52 PARK7 CTSA TUBB2A DYRK1A PACS2 LAMTOR2 LSM2 HDAC2 EMC4 VPS35 SNCB AP3S2 NDUFS3 CHID1 IPO13 TUBGCP2 MAT2B EI24 PIP4K2B TBCB AURKAIP1 SRRM2 PCBP3 NCOA7 IQSEC3 CLIP4 C1orf122 ACTR1A NCBP2 MLLT11 FIBP MRPL13 YY1 HARS1 LARS1 ERP29 NDUFB6 SLC25A28 ANKRD13D COX6B1 EXOSC6 SLC22A17 GRK2 DAZAP1 DEF8 NPLOC4 ACP1 CORO2B IQSEC1 CASC3 MRPS33 ARHGEF17 SYT2 WASF3 CPNE1 MKLN1 OBSL1 KIF1A SUCLA2 WDR13 MED15 PFDN2 NSMCE1 TSR2 RTL8C ANAPC11 MRPL15 SUCLG1 APLP2 PNMA8A MIEN1 CNST DDX24 TIAL1 RSRC2 POLR2C COPRS CDC123 PSAP YWHAE SNPH IMP3 SPTBN2 ADCY3 FBXL3 EID1 RNF145 SLC4A3 COPZ1 CALY CHPF STMN2 MT-ND2 PPFIA3 VTI1B PGRMC2 ARFGAP2 GAP43 PSMD4 G6PC3 SNRNP200 PSMB4 SURF4 NDUFB7 DHX9 DUT CSE1L DCTN3 REEP5 PRPH CUTA RABAC1 PCP4 PSMF1 ACOT13 DMAC1 HIGD1A GRHPR MRPL54 TPI1 CLSTN1 CDKN2D CFL1 MTCH2 HECTD4 GRB2 JMJD8 ATP5F1B DNAJB6 ATG9A TMEM127 TM2D1 PNMA6A PRMT2 ERLEC1 LIN7B CCT5 ZBTB4 IMP4 GPR162 REPIN1 PAFAH1B2 RGS3 LGALS1 MAD1L1 MAP2K2 KDELR1 PAM FAM20C ARHGEF12 VAPB PDCD6 RRAGA GABARAPL2 CHCHD2 PHYH POLR2B DYNC1LI2 STAU1 EIF2A SUPT4H1 NDUFAF4 CDIP1 HR PPIA FAM32A HDDC2 PDCD6IP ZBED11 WSB2 PAIP2 SYT13 DPYSL4 ELAVL3 PPP1R12B HMGCR NDUFB10 FLOT2 DPYSL5 TMEM245 MRPL28 RNF146 EIF2AK1 CTTN LGI3 BLOC1S1 FAM219A VWC2 ATP6V1C1 NIPSNAP2 MEF2A JAGN1 CAPRIN1 SHTN1 CAPN1 SRPRA GLRX5 ACOT7 SLC25A5 ADARB1 RNF126 MAST1 TOMM20 TTC9B GSPT1 MRPL10 ZER1 PSMA1 AP2S1 PCNP TCF25 NDUFB2 ATXN7L3B PTPRN2 CLCN6 MVD BCL2L1 RNF11 GRINA SET NOMO1 CLCN4 CCT8 ARHGDIG ZBTB7A SHISA4 ATP9A SELENOH TSR3 TXN2 DYNLT3 WDR6 EIF4H BCLAF1 ARID1B CNTN1 NDUFS1 MAP1B PRKCZ COX14 BOLA3 INPP5J PPA2 VAPA ZNF358 GORASP2 SLC25A46 HAGH PUM1 DPP7 COX7B PHB1 AKAP8L UBXN6 STX1B SUGP2 STK25 LNPEP PRKAR1B KPNB1 TRAPPC12 TMX4 PVALB CYGB NDUFA5 ATAD1 HERC1 TPGS2 FAM120A DENND5A EPM2AIP1 TUBG1 PFKM MADD NAP1L4 GRAMD1A SND1 MYO5A PSMA4 IMMT PARP6 SLC25A1 MANBAL PMM1 NDUFS2 NDUFS7 PSMB7 EIF6 COPE KIF3A TRPC4AP KLHDC3 SPTAN1 MPC2 RAB11A BEX5 ACAT2 EEF1A2 TUSC3 SYNJ1 RCOR3 RB1CC1 MAPK3 CEP15 GRIN1 SH3GL2 NDUFA12 TGOLN2 PSMG2 NUDT16L1 ATP2B2 TUSC2 DST CALM3 CDC37 AP1B1 SPRYD3 CALM1 SCARB2 NDUFA2 UPF3A SMIM14 ATP6V1D MRPS23 SNF8 ATP6V0C MGAT5 TRAPPC1 SERGEF COPB1 UBE2G1 TXNL4A BSG RBM25 DLGAP4 CIAPIN1 MYCBP2 PTGES3 LAMTOR5 RBFOX2 MAX SSBP1 RPRD1A ELOB DGCR2 ATMIN AKAP12 TMEM222 EMC6 CCDC12 BUD23 ATP6V1B2 NEDD8 EPS15 PDK2 BLVRA PKM RCAN2 DEAF1 ANKRD17 CLPP LETMD1 MRPS21 NDUFAB1 BOD1 TSPAN7 PTPRN CAMSAP2 NLGN2 GAPDH ACO2 CAMTA1 PPP1R2 CMAS DNAJC10 TOMM22 OLFM1 ZMAT2 PLBD2 SNRNP25 EXOC7 TAF7 RNF10 TM2D3 RNF220 ANAPC5 ARL2BP ABHD12 EIF2B5 CHCHD1 NDUFV1 TBC1D9B NR2F6 CYB5R1 NEFH LUC7L ATP13A2 UBE2Q1 SRSF11 ANXA11 ATP1B1 GLG1 RAB1A LSM5 MARCKS MRPL55 CD151 NDUFA10 HTATSF1 NAPG NCOA4 RUSF1 ALKBH5 TMEM167A CETN2 RPS19BP1 SPAG9 TMEM163 SLC25A11 GDAP1 HGS YWHAG KIAA0513 RTN1 C19orf53 TBCA CSDE1 CLASP2 BLVRB FUNDC2 STIP1 SLC48A1 CYB5B ZC3H15 NCS1 SNAPIN PFKL FAM168A HACD3 RAB2A SCG3 LARP6 CREBZF AP2B1 TMCC2 LYNX1 ROGDI KHDRBS1 PNMA1 PLEKHA6 BORCS7 FBXW11 DCTN5 KGD4 LSM7 EMC7 ANAPC15 WAC PAX6 CISD1 DCTN6 PPME1 NAB1 NISCH APP TRIR MT-ND4L HDLBP GPRC5B PPP1R11 CUL3 WDTC1 EFR3B TMEM141 SRM COX7A2 CCT4 RTCB STRAP MGST3 PSMB3 BLOC1S2 SLC25A4 TADA3 CAST POLR2E SLC25A3 LONP1 AZI2 TSPAN5 NUDT16 UBE4A MED4 GDE1 MAP1LC3A NBR1 CREBL2 SON DNAJB14 COX7A1 MRPL41 ABR NUDT21 AP2M1 SHARPIN MAP7D1 NAPA CELF4 RNF167 SYT11 SIRT2 TSG101 NUDT3 NDUFS4 VPS39 MMAB HUWE1 PREPL OTUB1 TNIP1 FAM168B MZT2A LSM10 NTPCR HINT2 MAGED1 OSBPL2 GRAMD1B MTIF3 MSRB2 ATP5IF1 STMN3 DPM2 MAPK8IP3 TAOK1 MRPL27 KLHDC2 OS9 TFG NREP ABHD14A RHEB ZFR ZNHIT1 SPTBN1 PMPCB ADH5 DCAF7 ESRRG MORF4L1 SQLE UBE2N ANKRD40 SNCA RUNDC3A CCDC92 KEAP1 EIF2S2 RPA3 YIPF4 MZT2B DNAJA2 UBE2V1 SEC23A KAT8 CALCOCO1 SPCS2 SLC25A12 SLC6A17 SPG7 SYN1 COPS5 PSMA7 CLIP3 ASH1L MRPL20 DDAH1 XRCC5 AKIRIN1 POMGNT1 CWC15 PDZD8 MAPRE3 MTURN MLST8 C11orf58 HSP90AA1 SCYL1 RNPS1 IPO5 VPS4A IDH3A COX7A2L IPO9 PI4KB WASHC3 YIF1A ABHD17A CCDC107 GNPTG AP2A1 TXNL1 RPAIN SMIM13 NRIP3 FXR1 CRELD1 CS NFIC ATP5MF TIMM13 SERP2 INPP5A PFDN1 MPRIP TCP1 MRPL57 PRKRA TRIP12 BRK1 THRAP3 UFD1 EIF4B COX8A ATP5MC3 SMS COA3 MKRN1 ZFTRAF1 EIF1AX KIF5C GNAZ TSNAX LSS SUMO3 SLC39A7 ERCC1 KLC2 FBXO9 TMOD2 NAGK TIMM8B GANAB KIDINS220 MPC1 PHF20 PDHB ANK3 POLR2I SCRT1 NRBP1 RAP1GDS1 WDR33 NDUFAF8 PIN1 IGIP PSMD14 AKR7A2 WDR45 TMEM9B SLC39A13 UQCRQ GBE1 TOR1AIP2 TOLLIP ATCAY EMC2 PSMC3 STAT1 CLPTM1 PSMC6 IFI27L2 PLEKHA3 SC5D PSMD3 ATP5PD SEC61A1 RAB6B PSMD8 MRPL12 PHYHIPL DTD1 LRP8 ATP6V1A MAPK8IP2 CYCS MYH10 PSMD11 APC RUSC2 MRPL40 GIT1 WRNIP1 CHGA SF3B3 NUDC ANXA7 DPY30 CCNDBP1 NSMF ANK2 PCDH9 SMIM7 PPM1A ARHGEF7 ABI2 PI4KA DNAJB2 UBA1 TBC1D9 NRSN2 KIFAP3 SCRN1 COX5A PSMD6 ULK3 PUF60 MRPL18 CBX5 MAZ AKAP11 UBQLN1 OPTN POLD2 GPBP1 NIPAL3 OPCML PIGT ATP5F1D MAF1 KCNC2 CHP1 UQCRC1 MPV17 SKIC8
